Gene lists read by software from the paper's tables and supplementary files (Rummagene). Names were converted to human gene symbols, whatever the organism studied; row order is not kept.

Genes (24): GRIN2B NRXN1 CNTNAP2 NLGN1 SHANK2 TAOK2 NLGN4X SHANK1 GAD1 DYRK1A SLC25A12 SHANK3 NRXN3 CDH13 GRIN2A CDH8 SYNGAP1 DLG4 PCDH9 CDH9 NLGN3 NRXN2 PCDH10 CDH10
Column: v1.xml-Table_2-Gene

Paper: PMC4515163
